Paper: PMC13714015
Source: Rummagene, which extracts columns of genes from supplementary tables. Genes are given as human symbols even where the study used another organism, and not in the table's order.

Column: v1.xml-Table_1-Target_gene
Genes (6): BGLAP, COL1A1, ENPP1, GAPDH, IBSP, RUNX2
